Paper: PMC9718357
Gene lists read by software from the paper's tables and supplementary files (Rummagene). Names were converted to human gene symbols, whatever the organism studied; row order is not kept.

Column: NIHMS1606631-supplement-1.docx-0-Antibody
Caption: 30 min on ice in the dark. The sources of antibodies are listed in **Supplementary Table 1**
Genes (7): CD4 CD44 CD8A CTLA4 PTPRC SELL TNFRSF9
